Paper: PMC11416696
Gene lists read by software from the paper's tables and supplementary files (Rummagene). Names were converted to human gene symbols, whatever the organism studied; row order is not kept.

Column: aim-27-447-s001.xlsx-Variants_After_Filterations-Unnamed_9
Genes (19): KANSL1, NSD2, ABCG2, ESR2, KIAA0586, SLC1A1, ACTN4, MLLT10, CBLB, MAP2K7, MNX1, DZIP1L, BCR, KSR1, SDHD, BCHE, PTK7, NPM1, ANKS6
